Paper: PMC1590029
Source: Rummagene, which extracts columns of genes from supplementary tables. Genes are given as human symbols even where the study used another organism, and not in the table's order.

Column: 1471-2164-7-232.nxml--Gene
Caption: Sixteen of the differentially expressed genes were further assessed in the **4**  Primer sequences and PCR conditionsGAPDHCOL3A1ENO2FGF18JUNLHX2MEIS1MEIS2PBX3PDGFRLPRICKLE1SATSHBTIMP2TLX1TOP1UACA
Genes (17): COL3A1, ENO2, FGF18, GAPDH, JUN, LHX2, MEIS1, MEIS2, PBX3, PDGFRL, PRICKLE1, SAT1, SHB, TIMP2, TLX1, TOP1, UACA
